Paper: PMC5282568
Gene lists read by software from the paper's tables and supplementary files (Rummagene). Names were converted to human gene symbols, whatever the organism studied; row order is not kept.

Column: srep41835-s4.xls-HPD-Supplementary_Table_S3_Pathway_information_obtained_from_the_HPD_database; srep41835-s2.xls-Sheet1-Supplementary_Table_S1_Disease_associations_of_208_genes_related_to_retinal_dystrophies_RD_functional_classification_and_expression_levels_in_retinal_cell_types
Caption: Supplementary Table S3
Genes (204): ABCA1 ABCA4 ABCA7 ACAD10 ACE ADAM9 ADAMTS9 ADGRV1 AHI1 AIPL1 APOE ARHGAP21 ARL6 ARMS2 ASPM ATXN7 B3GLCT BAIAP2L2 BBS1 BBS10 BBS12 BBS2 BBS4 BBS5 BBS7 BBS9 BCAR1 BCO1 BEST1 C2 C3 C9 CA4 CABP4 CACNA1F CACNA2D4 CD46 CDH23 CDHR1 CEP290 CERKL CETP CFB CFH CFHR1 CFHR2 CFHR3 CFHR4 CFHR5 CFI CHM CHST6 CIMIP1 CLRN1 CNGA1 CNGB1 CNGB3 CNN2 CNNM4 COL10A1 COL4A3 COL4A4 COL4A5 COL8A1 CRB1 CRX CST3 CTRB1 CTRB2 CX3CR1 CXCR1 DDR1 DHDDS ELOVL4 EPHX1 ERCC6 ERCC8 EYS F13B FAM161A FBLN5 FILIP1L FSCN2 GNAT1 GPR179 GPX4 GRK1 GRM6 GUCA1A GUCA1B GUCY2D HMCN1 HSPH1 HTRA1 IDH3B IER3 IMPDH1 IMPG2 INPP5E KCNV2 KLHL7 KMT2E LCA5 LIPC LPL LRAT LRIT3 LRP6 MAK MAP2 MERTK MKKS MKS1 MMP19 MMP9 MYO7A MYRIP NDP NECTIN2 NELFE NPLOC4 NR2E3 NRL NYX OAT OFD1 OTX2 PCDH15 PDE6A PDE6B PDE6C PDE6G PEX1 PEX7 PHYH PILRA PILRB PITPNM3 PLEKHA1 PON1 PRCD PRLR PROM1 PRPF3 PRPF31 PRPF6 PRPF8 PRPH2 PTPN11 RAD51B RAX2 RBP3 RD3 RDH12 RDH5 RGR RHO RIMS1 RLBP1 ROM1 RORB RP1 RP1L1 RP2 RP9 RPE65 RPGR RPGRIP1 RS1 SAG SDR9C7 SEMA4A SKIC2 SLC16A8 SLC24A1 SNRNP200 SOD2 SPATA7 SPEF2 SRPK2 TGFBR1 TIMP3 TLR3 TLR4 TMEM216 TMEM97 TNFRSF10A TOPORS TRIM32 TRPM1 TRPM3 TSPAN10 TSPAN12 TTC8 TULP1 USH1C USH1G USH2A VEGFA VLDLR VTN WHRN ZBTB41 ZNF513

Column: srep41835-s3.xls-M-S_RD-Unnamed_2
Caption: Supplementary Table S2
Genes (32): ADGRV1 AHI1 ARL6 ATXN7 BBS1 BBS10 BBS12 BBS2 BBS4 BBS5 BBS7 CDH23 CEP290 COL4A4 COL4A5 ERCC8 INPP5E MKKS MKS1 MYO7A NDP OAT OFD1 PEX1 PEX7 PHYH TMEM216 TRIM32 TTC8 USH1C USH2A WHRN

Column: srep41835-s3.xls-M-S_RD-Unnamed_5
Caption: Supplementary Table S2
Genes (454): ABCD3 ABI2 ACAA1 ACAT1 ACSL6 ACTA1 ACTB ACTN1 ACTN2 ACTN4 ACY1 ADAM33 ADRB2 AGRN AHI1 AKTIP ALDOB AMOT ANKS4B ANTXR2 ANXA7 APP ARF6 ARL6 ARL6IP1 ARL6IP4 ARL6IP5 ARL6IP6 ATF2 ATL2 ATXN1 ATXN7L3 BAG3 BBIP1 BBLN BBS1 BBS10 BBS12 BBS2 BBS4 BBS5 BBS7 BBS9 BHMT BIRC2 BIRC3 BRCA1 BTRC CALCA CALR3 CARD10 CASK CBR1 CCDC8 CCNA1 CCSER2 CCT2 CCT3 CCT4 CCT5 CCT6A CCT6B CCT7 CCT8 CD93 CD96 CDH1 CDHR2 CDHR5 CDK2 CDKN1A CEP126 CEP250 CEP290 CEP57 CEP70 CEP72 CEP76 CEP97 CFAP298 CLIP4 CNTRL COG6 COL18A1 COL4A3 COL4A6 COP1 COPS2 COPS3 COPS4 COPS5 COPS6 COPS7A COPS8 CRADD CRIM1 CRX CSNK1E CSNK2B CTNNA1 CTNNAL1 CTNNB1 CTSA CTTNBP2NL CUL3 CUL4A CUL4B CUL5 DAZAP2 DCN DCTN1 DDA1 DDB2 DDX24 DDX39A DMWD DNASE2B DNM2 DSCC1 DTNBP1 DTWD2 DZIP3 EEF1A1 EEF1G EFEMP1 EFEMP2 EGFR EIF1B EIF3A EIF6 EIPR1 ELAVL1 ENDOV ENPP6 ENTREP1 ENY2 EP300 EPAS1 EPN3 ERCC6 ESR1 ESR2 EXOC7 F8 FAF2 FAM9B FAS FBLN2 FBN1 FBXO6 FHOD1 FKBP4 FLNB FLOT1 FN1 FOXRED2 FRZB FUS FZD4 GGH GJA1 GLIS2 GOLGA2 GOLGA3 GPHA2 GPRASP1 GPRASP2 GPS1 GRN GTF2H2 H1-0 H2AC20 H2BC21 HABP2 HAP1 HDAC5 HDAC6 HLA-B HMGN1 HSCB HSP90AA1 HSP90AB1 HSPA4 HSPA8 HTR7 HUWE1 ICA1 IQCB1 IRAK1 ITGB3BP ITPRID2 JAG2 JUN KALRN KAT2A KCTD9 KDM1A KEAP1 KHDRBS1 KLC3 KLK5 KLK6 KRT18 LAMB1 LAMB2 LANCL1 LATS1 LATS2 LGALS8 LIPH LPCAT1 LRP4 LRP5 LRSAM1 LTBP4 LUC7L2 LYN LZTFL1 MAGEA11 MAP1LC3A MAP2 MAP3K7 MAPK10 MAPK6 MAPK8IP2 MATN2 MCC MCM3AP MCM7 MDFI MDM2 MEGF6 MEGF8 MGMT MID2 MIPOL1 MKKS MMP9 MPRIP MRPL58 MYC MYCN MYO15A MYO7A MYO7B MYOG MYRIP NDP NELL1 NELL2 NEURL4 NME7 NOC2L NOTCH1 NPHP1 NR1H2 NR4A1 NUDC NUDCD3 NUDT3 NUP62 NXPH2 OAT OFD1 OGG1 OSBPL10 OSM OTUD4 PAN2 PARK7 PAX2 PCGF6 PCM1 PCNA PDCL PDCL3 PDE9A PEG10 PEX13 PEX14 PEX26 PEX39 PEX5 PEX6 PHYH PHYHIP PIAS1 PIAS3 PIAS4 PICK1 PIDD1 PLEKHO2 PLK1 PNMA1 POLR2A PPP1CA PPP1R12C PPP2R1A PRKAB1 PRKAR1A PRKCSH PRMT6 PSMC1 PSMC2 PSMC5 PSMC6 PSMD2 PSMD7 PSME3 PTBP3 PTCD2 PTH2R PTK2 PTN PTP4A3 PTPN11 QKI RAB3IP RABAC1 RABEP1 RAC1 RAD23A RARA RASA1 RASSF2 RBPMS RBX1 RELA RGS2 RIGI RNF10 RNF126 RNF144B RNF167 RNF208 RNF31 RNF41 RUVBL1 RUVBL2 RXRA SAAL1 SAV1 SCGB1A1 SCGN SDCBP SEC61B SERPINE2 SFN SGF29 SHMT2 SIAE SIAH1 SIRT7 SKIC8 SLC35F6 SLMAP SMAD2 SMYD2 SNX1 SORBS1 SPRY1 SRPRB SSBP1 STAU1 STING1 STK16 STRN3 STUB1 SUMO1 SUMO2 SUPT3H SYT6 TADA2A TADA3 TAF10 TAF12 TAF5L TAF9 TBP TCP1 TGFBI TGIF1 THBS3 THY1 TK1 TLE3 TM4SF20 TMEM231 TMEM67 TNFSF11 TOM1L1 TOP1 TP53 TP53BP2 TP73 TRAF2 TRAF6 TRAK2 TRIM23 TRIM27 TRIM32 TRIM5 TRIM54 TRRAP TSPAN12 TSPAN7 TTC8 TXNDC11 TXNDC9 UBA1 UBD UBE2D1 UBE2D2 UBE2D3 UBE2E1 UBE2E2 UBE2E3 UBE2I UBE2N UBE2U UBE2V2 UBQLN1 UBQLN2 UBQLN4 UNC13A UQCRQ USH1C USH1G USHBP1 USP22 UVSSA VBP1 VCP VEZT VHL VOPP1 VPS11 VWF WDR53 WHRN WRAP73 XAB2 XIAP YAE1 YWHAB YWHAE YWHAG YWHAH YWHAQ YWHAZ ZNF24 ZNF423 ZNF622 ZNRD2

Column: srep41835-s3.xls-M-NS_RD-Unnamed_2
Caption: Supplementary Table S2
Genes (78): ADAM9 AIPL1 ARL6 BBS2 BEST1 CA4 CACNA1F CDHR1 CEP290 CHM CNGB1 CNNM4 COL4A3 CRB1 CRX DHDDS ELOVL4 ERCC6 FAM161A GNAT1 GRK1 GRM6 GUCA1A GUCA1B GUCY2D IDH3B IMPDH1 KCNV2 KLHL7 LCA5 LRAT MAK MERTK NR2E3 NRL NYX OFD1 OTX2 PDE6A PDE6B PDE6G PITPNM3 PROM1 PRPF3 PRPF31 PRPF6 PRPF8 PRPH2 RBP3 RD3 RDH12 RDH5 RGR RHO RIMS1 RLBP1 ROM1 RP1 RP1L1 RP2 RP9 RPE65 RPGR RPGRIP1 RS1 SAG SEMA4A SLC24A1 SNRNP200 SPATA7 TIMP3 TOPORS TRPM1 TSPAN12 TTC8 TULP1 USH2A ZNF513

Column: srep41835-s3.xls-M-NS_RD-Unnamed_5
Caption: Supplementary Table S2
Genes (1026): AAR2 AARSD1 ABCA1 ABCA4 ABCE1 ABI2 ABL1 ACD ACIN1 ACTB ACY1 ADAM17 ADAMTS5 ADRA1B ADRB2 ADRM1 AEN AGFG1 AGGF1 AGO1 AGO3 AGTR2 AIRIM ALB ALDOB AMD1 AMOT ANAPC11 ANTXR2 ANXA8L1 APC APP AQR AR ARAF ARFGAP1 ARL3 ARL6 ARL6IP1 ARL6IP4 ARL6IP5 ARL6IP6 ARMC8 ARR3 ARRB1 ARRB2 ASB15 ASGR2 ATE1 ATG12 ATL2 ATP1A2 ATP1A3 ATXN1 ATXN2 ATXN7 AURKB BANF1 BARD1 BAZ1B BBIP1 BBLN BBS1 BBS12 BBS2 BBS4 BBS5 BBS7 BBS9 BCAS2 BCL11A BEND3 BEND5 BHLHE40 BHMT BMPR2 BRCA1 BSG BSN BTRC BUB1 BZW1 C1QTNF1 C9orf72 CA8 CABP4 CACNA1B CACNA1C CADPS CALCOCO1 CALCOCO2 CAMK2A CAMK2B CAND1 CARD9 CARNMT1 CASP4 CASP8 CASQ2 CAV1 CBX4 CBX6 CBX8 CBY2 CCDC102B CCDC136 CCDC146 CCDC25 CCDC33 CCDC57 CCDC8 CCDC85B CCL18 CCNC CCSER2 CCT2 CD1B CD2BP2 CD93 CDC37 CDC5L CDCA7L CDH1 CDK13 CDK20 CDK4 CDK9 CDKN1A CDR2 CEBPA CENATAC CEP126 CEP250 CEP44 CEP57 CEP57L1 CEP63 CEP70 CEP76 CEP97 CERS2 CERT1 CHAF1A CHCHD3 CHEK2 CHERP CHMP1B CHRM2 CIAO1 CIRSR CLPSL1 CNGA1 CNGB1 CNPY3 CNTRL COG7 COL4A3 COL4A4 COL4A5 COLEC10 COLEC11 COPS3 COPS4 COPS5 COPS6 COPS8 COX16 CPT1A CREBBP CRNKL1 CS CSE1L CSNK1D CSNK1E CSNK1G3 CSPP1 CSTF2 CTNNB1 CTNNBL1 CTTNBP2NL CTU1 CUL2 CUL3 CUL4A CUL4B CUL5 CUL7 DBT DCN DCTN1 DCTN2 DCUN1D1 DDB2 DDI2 DDX18 DDX19B DDX21 DDX23 DDX3X DDX54 DDX56 DEDD2 DELE1 DERL1 DHX15 DHX30 DHX32 DHX9 DMBX1 DMXL2 DNAJB2 DNM2 DOCK8 DPPA4 DPY30 DTNBP1 DVL2 DVL3 E2F4 EAPP ECD ECPAS ECT2 EDEM1 EDF1 EEA1 EED EEF1A1 EEF1G EFEMP1 EFTUD2 EGFR EHMT2 EIF2B1 EIF4A3 EIF5A EIF6 ELAVL1 ELAVL2 ELOVL4 ELP3 EMB EMD ENDOV EP300 EPAS1 EPB41 EPHA2 ERC1 ERC2 ERCC2 ERCC3 ERCC4 ERCC5 ERCC8 ERG ESR1 ESR2 EXOC7 EXT2 EZH2 F2R FAF1 FAM161A FAM9B FANCA FASN FBL FBLN2 FBXO6 FEM1C FHOD1 FIZ1 FLNB FLOT1 FN1 FNBP1 FOXA2 FOXP4 FOXRED2 FRA10AC1 FSD2 FYN FZD4 FZR1 GABARAP GABARAPL1 GABARAPL2 GALNT1 GAS6 GATAD2B GCFC2 GCM2 GDF3 GIGYF2 GLIS2 GLMN GMNN GNA13 GNAO1 GNB4 GNGT1 GOLGA2 GPHA2 GPKOW GPRASP1 GPRASP2 GRAP2 GRB2 GRK1 GRK2 GRK5 GRK6 GTF2E2 GTF2I GTPBP3 GUCA2B GUCD1 GUCY2D GUCY2F H2AC20 H2AX H2AZ2 H2BC3 HABP2 HABP4 HDAC1 HDAC11 HDAC3 HDAC5 HDAC6 HECW2 HERC3 HEYL HMBOX1 HMGN1 HNRNPA1 HNRNPC HNRNPH2 HNRNPK HNRNPL HNRNPM HNRNPR HNRNPU HOXB7 HOXC13 HSCB HSP90AA1 HSP90AB1 HSP90B1 HSPA4 HSPA5 HSPA8 HSPB1 HTR7 HTRA1 HTT HUWE1 ICAM1 IDH3A IDH3G IFI30 IFT88 IGSF8 IK IKBKE IKBKG IKZF1 IMPDH2 INTS3 IPO13 IPO7 IQCB1 IQCE IRAK1 IRAK2 IRF9 ISG15 ITGA3 ITGA4 ITGA6 ITGAV ITGB3BP JAKMIP2 KASH5 KAT2A KAT2B KAT5 KCNB1 KCNC1 KCNF1 KCTD6 KDR KHDRBS2 KHDRBS3 KIAA0753 KIF3A KIFAP3 KIFBP KLHL32 KLHL7 KLK6 KNTC1 KPNA1 KPNA2 KRT15 KRT18 KRT40 KRTAP10-1 KRTAP10-3 KRTAP10-7 KRTAP10-8 KRTAP10-9 KRTAP5-9 L3MBTL3 LAMP2 LARP4 LASP1 LATS1 LATS2 LCA5 LDOC1 LGR4 LHX1 LIN28A LMO4 LONRF1 LOX LPCAT1 LRAT LRBA LRRC39 LRRK1 LRRK2 LSM1 LUC7L2 LURAP1 LYPD3 LYPD6 LYPLA2 LZTFL1 LZTS2 M1AP MAD2L2 MAGEB2 MAGOH MAK MAP1B MAP1LC3A MAP1LC3B MAPK10 MAPK3 MAPK6 MATN2 MCC MCM6 MCM7 MCU MDFI MDM2 MEGF10 MEPCE MERTK MEX3C MFAP1 MFAP2 MID2 MIOS MIPOL1 MITF MKKS MKRN3 MLLT6 MMP13 MMP14 MMP2 MMP3 MMP9 MMS19 MOV10 MPHOSPH6 MPST MT-ND1 MTARC2 MTDH MTOR MTUS2 MYBBP1A MYC MYCBP2 NAA38 NBEA NCAPH NCK1 NCOA3 NCOR1 NCSTN NDP NDUFAF7 NDUFB7 NECAB2 NECTIN3 NEDD4 NEDD4L NEDD8 NEURL4 NFKB1 NFKB2 NHERF1 NIFK NINL NIP7 NKAP NKX3-1 NME7 NMT1 NNT NONO NOP58 NOTCH1 NPAS2 NPC2 NPHP4 NPM1 NR1D1 NR2E1 NR2E3 NR3C1 NRL NSD2 NUB1 NUP188 NUP214 NUP42 NUP50 NUP62 NUP88 NUP93 NUP98 NUS1 NUTM1 NXF1 OBSL1 OFD1 OGG1 OPTN OSGIN1 OSM OSTF1 OTX2 PABIR2 PABPC1 PACSIN3 PALS1 PAN2 PARP1 PASK PATJ PATL1 PAX2 PCBP1 PCLAF PCM1 PCNA PCYT1A PDC PDCD7 PDE4DIP PDE6D PDE6G PDS5A PEG10 PEX19 PHC2 PHF5A PHF6 PHGDH PHKG2 PHLDA3 PHLPP1 PID1 PIH1D1 PIK3R1 PIN1 PKM PLEKHA5 PLK1 PLXNB1 PLXNB2 PLXNB3 PLXND1 PML PNMA1 PNMA2 PNN POC1B POC5 POLA1 POLA2 POLD1 POLL POLR1A POLR2A POLR2H POLR3A POLR3B POLR3D POLR3E POLR3H POT1 PPARG PPARGC1B PPFIA1 PPIH PPM1F PPP1CC PPP1R16B PPP2CA PPP2CB PPP2R5A PRAF2 PRDX2 PRICKLE1 PRIM1 PRIM2 PRKAB1 PRKAB2 PRKAR1A PRKCA PRKCD PRKCI PRKD2 PRKD3 PRKDC PRKN PRMT1 PROM1 PRORP PRP4K PRPF19 PRPF3 PRPF31 PRPF4 PRPF6 PRPF8 PRPH PRR5 PSMB10 PSMC2 PSMD13 PSMD2 PSME3 PSTPIP1 PTBP3 PTCH1 PTF1A PTK2B PTP4A2 PTPRK QRICH1 QSOX1 RAB10 RAB11B RAB14 RAB17 RAB18 RAB1A RAB1B RAB26 RAB27A RAB31 RAB32 RAB35 RAB37 RAB3A RAB3B RAB3C RAB3D RAB4A RAB5A RAB5B RAB6A RAB7A RAB9B RABGGTA RACK1 RAF1 RANGAP1 RAP1B RARA RASSF2 RAX2 RBBP4 RBBP7 RBFOX1 RBFOX2 RBL1 RBM14 RBM25 RBM39 RBM4 RBM5 RBM8A RBMY1A1 RBP1 RBP2 RBP4 RBPMS RBX1 RCOR3 RCVRN RDH5 RGS16 RGS9 RHO RINT1 RIOK2 RNF11 RNF113A RNF123 RNF169 RNF2 RNPS1 ROM1 ROR2 RPA1 RPA2 RPA3 RPAP2 RPGRIP1 RPL37A RPL6 RPP25L RPS10 RPS13 RPS14 RPS24 RPS25 RPS6KA1 RS1 RUNDC3A RUVBL1 RXRA RXRB RYK S100A9 S100B SAFB2 SAG SAP18 SART1 SART3 SATB1 SAV1 SCNM1 SEC61B SEH1L SEMA4A SERBP1 SERINC1 SERPINB2 SERPINE2 SETX SF3A1 SF3A2 SF3A3 SF3B1 SF3B2 SF3B3 SF3B4 SF3B6 SFI1 SFPQ SH3D19 SH3GL2 SH3GLB1 SHMT2 SHROOM1 SIAH1 SIN3A SIRT6 SIRT7 SLAMF7 SLC24A1 SLC25A10 SLC25A41 SLC27A1 SLC39A4 SLC44A2 SLC4A1 SLC4A3 SLC4A4 SLMAP SLU7 SLX4 SMAD2 SMARCA2 SMARCC2 SMC1A SMC3 SMNDC1 SMU1 SMURF1 SNAP25 SNAPC1 SNCA SNCB SNCG SND1 SNIP1 SNRNP200 SNRNP40 SNRNP70 SNRPA1 SNRPB SNRPB2 SNRPC SNRPD1 SNRPD2 SNRPD3 SNRPE SNRPN SNU13 SNW1 SNX9 SON SOX4 SOX5 SP1 SP3 SP4 SPANXN3 SPIN1 SPIN2B SPRYD7 SRC SRPK1 SRPK2 SRRM1 SRRM2 SRSF1 SRSF5 SRSF7 SSBP1 SSX2IP STAT3 STAU1 STK16 STK4 STPG2 STRN3 STX11 STX1A SUMO1 SUMO2 SUMO3 SUMO4 SUPT16H SUZ12 SYCE1 SYMPK SYT1 SZT2 TADA2A TAF10 TARBP1 TARDBP TBC1D7 TBL3 TCEA1 TCF3 TCL1B TFCP2 TFDP1 TFE3 TFIP11 TFPT TGFBI THBS3 THOC6 THRAP3 TIMM44 TIMP2 TINF2 TIRAP TJP1 TJP2 TKFC TLE4 TLE5 TMCC2 TMEM25 TNF TNIP1 TNK2 TNPO2 TNPO3 TOP1 TOP2B TOPORS TP53 TP53BP2 TPBG TPR TRA2A TRAF1 TRAK2 TRIB3 TRIM15 TRIM27 TRIM28 TRIM37 TRIM39 TRIM54 TRIM55 TRIP10 TRIP12 TRPM1 TRRAP TSC2 TSC22D1 TSGA10 TSLIG1 TSPAN5 TSSC4 TTC8 TUBA1B TUBA4A TUBB TUBG1 TXLNA TXLNB TXNDC5 TXNL4A TXNL4B TXNRD1 U2AF1 U2AF2 UBA6 UBAC1 UBD UBE2D1 UBE2D2 UBE2D3 UBE2D4 UBE2E1 UBE2E3 UBE2G1 UBE2I UBE2J1 UBE2L6 UBE2N UBE2T UBE2W UBL4A UBL5 UBR4 UBXN2B UBXN7 UFD1 UNC119 UNC119B UNC13A UNC13B UPF2 UPF3A USP15 USP19 USP24 USP34 USP39 USP4 USP7 USP9X VAV1 VAX2 VCAM1 VCP VDR VEGFD VHL VIRMA VOPP1 VTN WASHC4 WBP4 WDHD1 WDR24 WDR26 WDR5 WDR59 WDR75 WDR83 WWOX XAB2 XPA XPO4 XPO7 XRCC6 YBX1 YEATS2 YWHAB YWHAE YWHAG YWHAH ZBTB1 ZBTB10 ZBTB14 ZBTB43 ZBTB46 ZBTB8A ZCCHC10 ZDHHC17 ZFP64 ZFYVE9 ZNF232 ZNF250 ZNF326 ZNF337 ZNF417 ZNF423 ZNF513 ZNF564 ZNF587 ZNF830 ZZZ3

Column: srep41835-s3.xls-AMD-Unnamed_2
Caption: Supplementary Table S2
Genes (78): ABCA1 ABCA4 ACAD10 ACE ADAMTS9 APOE ARHGAP21 ASPM BCAR1 BEST1 C2 C3 C9 CD46 CETP CFB CFH CFHR1 CFHR2 CFHR3 CFHR4 CFI CNN2 COL10A1 COL4A3 COL8A1 CST3 CTRB1 CX3CR1 CXCR1 DDR1 ELOVL4 EPHX1 ERCC6 F13B FBLN5 FILIP1L GPX4 HMCN1 HSPH1 HTRA1 IER3 LIPC LPL LRP6 MAP2 MMP19 MMP9 MYRIP NECTIN2 NPLOC4 PILRA PILRB PLEKHA1 PON1 PRLR PTPN11 RAX2 RDH5 RORB SDR9C7 SKIC2 SLC16A8 SOD2 SPEF2 SRPK2 TGFBR1 TIMP3 TLR3 TLR4 TMEM97 TNFRSF10A TRPM3 TSPAN10 VEGFA VLDLR VTN ZBTB41

Column: srep41835-s3.xls-AMD-Unnamed_5
Caption: Supplementary Table S2
Genes (1584): A2M ABCA12 ABCF1 ABHD16A ABL1 ACAN ACIN1 ACTA2 ACTB ACTG1 ACTN1 ACTN4 ACVR1 ACVRL1 ADAM10 ADAM17 ADAMTS1 ADAMTS5 ADAMTSL4 ADAP1 ADD1 ADGRG5 ADH5 ADHFE1 ADM ADPRH ADRA1A ADRB2 ADSL ADTRP AFDN AGT AGTR2 AHCYL1 AKT1 ALAD ALB ALDH5A1 ALK ALKBH3 ALMS1 AMFR AMHR2 AMMECR1 AMMECR1L AMPH ANAPC5 ANGPT2 ANK1 ANKH ANTXR1 ANTXR2 ANXA1 ANXA5 AOX1 AP2B1 APEX1 APOA1 APOA2 APOA5 APOB APOBEC3C APOC2 APOE APP AR ARAP1 ARF1 ARF6 ARFGAP1 ARGLU1 ARHGAP1 ARHGAP12 ARHGAP15 ARHGAP32 ARHGEF11 ARHGEF12 ARHGEF6 ARK2N ARL4D ARL6IP4 ARL8B ARMC1 ARMC9 ARMCX3 ARPC1B ARPC3 ARRB2 ASCC1 ASCC2 ASF1B ASGR2 ASH2L ASPSCR1 ATAT1 ATE1 ATF2 ATN1 ATP13A2 ATP1A3 ATP4A ATP5MF ATP5PB ATP6V0A4 ATRX ATXN1 ATXN10 AURKA AURKB AXIN1 AXL B4GALNT3 B4GALNT4 BAG6 BAIAP2 BAMBI BANP BARD1 BAZ1B BCAR3 BCL10 BCLAF1 BCR BDH2 BDKRB2 BEND5 BGN BHLHE40 BLNK BMI1 BMP4 BMPR1B BMPR2 BMX BRCA1 BRD3 BSG BTBD2 BTC BTK BTLA BTRC BUB1B BUD31 C16orf78 C1QBP C1orf174 C1orf216 C1orf35 C3 C3AR1 C4A C4B C4orf46 C5 C5AR2 C8A CACNG2 CALR CAMK2B CAMLG CAND1 CAPRIN2 CARM1 CASK CASP10 CASP3 CASP8 CAST CAT CAV1 CBFB CBL CBLB CBLN4 CBS CBX1 CBX4 CBX5 CBX6 CCDC28A CCDC57 CCDC97 CCKBR CCM2 CCN2 CCND1 CD14 CD151 CD226 CD247 CD274 CD2AP CD33 CD36 CD4 CD44 CD46 CD53 CD59 CD81 CD82 CD84 CD9 CD93 CDC20 CDC25A CDC37 CDC42 CDC42EP4 CDC50A CDC5L CDC73 CDH1 CDH2 CDH5 CDK1 CDK11A CDK13 CDK4 CDK6 CDK7 CDK9 CDKL1 CDKL5 CDKN2AIP CDYL CEACAM1 CEACAM21 CEP126 CEP57 CERS2 CERT1 CETP CFB CFH CFHR3 CFHR4 CFHR5 CFI CFL1 CFLAR CFP CFTR CHD2 CHD3 CHEK2 CHERP CHN1 CHN2 CHRAC1 CHRNA5 CHRNA9 CHST9 CHTOP CHUK CISH CKS2 CLASRP CLDN19 CLIC5 CLK1 CLK2 CLK3 CLOCK CLU CNGB1 CNN1 CNN3 CNPY4 CNTF COL10A1 COL11A1 COL1A1 COL1A2 COL2A1 COL3A1 COL4A1 COL4A2 COL4A4 COL4A5 COL4A6 COL5A2 COL8A1 COL8A2 COLEC10 COLEC11 COMT COP1 COPS2 COPS3 COPS4 COPS5 COPS6 COX5A CPEB1 CPN1 CPSF6 CR1 CR2 CRADD CREB5 CREBBP CRK CRKL CRP CRX CRYAB CSAG1 CSF2RB CSF3R CSK CSNK1A1 CSNK1E CSNK2A1 CSNK2A2 CSNK2B CSPG4 CST1 CST3 CST4 CSTB CTLA4 CTNNA1 CTNNB1 CTNNBL1 CTR9 CTSB CTSD CTSG CTSL CTSS CUL3 CUL4A CUL4B CUL5 CUL7 CX3CL1 CXCL1 CXCL2 CXCL3 CXCL5 CXCL6 CXCL8 CXCR1 CXCR2 CXCR4 CYP1A1 CYP2C18 CYP2C8 CYP4F12 DAB1 DAB2 DAG1 DAP3 DAPK2 DAW1 DBF4B DBN1 DCHS1 DCN DDI2 DDR1 DDX1 DDX19B DDX21 DDX39A DDX39B DDX46 DDX5 DDX50 DDX6 DEK DERL1 DGCR8 DGUOK DHX15 DHX8 DHX9 DIDO1 DIMT1 DKK1 DKK2 DLG2 DLG3 DLG4 DLG5 DMP1 DNAAF5 DNAJB11 DNAJB7 DNAJB9 DNAJC8 DNPH1 DOCK1 DOK1 DPP9 DPPA4 DPYSL2 DR1 DRAP1 DRG1 DROSHA DSP DTNB DTNBP1 DUS2 DYNC1I2 DYNC1LI1 DYNLRB1 E2F2 E2F3 EAF1 ECM1 ECSIT EEA1 EED EEF1A1 EEF1A2 EEF1D EEF1G EEF2K EFEMP1 EFEMP2 EFHD2 EFS EGF EGFR EGLN2 EIF1AY EIF1B EIF2A EIF2AK4 EIF3C EIF3I EIF3K EIF4A3 EIF6 ELAVL1 ELN ELOVL4 EMD ENC1 ENG ENO1 ENOX2 ENTREP1 EP300 EPB41L1 EPB41L4A EPHA2 EPHB2 EPN1 EPN2 EPOR EPS8L3 ERBB2 ERBB3 ERBB4 ERBIN ERCC2 ERCC3 ERCC4 ERCC5 ERCC8 ERN1 ERP44 ESR1 ETNK2 ETV6 ETV7 EVA1C EVI5L EWSR1 EXOSC10 EXOSC4 EZH2 F13A1 F2RL1 FADD FAF1 FAF2 FAM76B FAM90A1 FANCL FARSA FARSB FASN FBLN2 FBLN5 FBN1 FBXL12 FBXO34 FBXO6 FBXW11 FBXW4 FCAR FCGR2A FCGR2B FCHSD2 FCRL3 FES FGF12 FGF2 FGG FKBP10 FKBP1A FLNB FLNC FLOT1 FLT1 FLT3 FLT4 FN1 FNTA FNTB FOXG1 FOXN3 FRS2 FRS3 FSCN1 FSD1 FUBP1 FUS FUT9 FXR2 FXYD6 FXYD7 FYB1 FYN FZD5 FZD8 GAB1 GAB2 GAB3 GABARAP GABARAPL1 GABARAPL2 GALNT13 GC GCDH GDF5 GDPD1 GEM GET4 GFI1B GH1 GHR GLP1R GLUD1 GMPR2 GNA13 GNA14 GNA15 GNAI2 GNAO1 GNB2 GNB3 GOLGA2 GOLGB1 GOPC GPC1 GPIHBP1 GPN3 GPRASP2 GRB2 GRIN1 GRIN2B GRIN2D GRK2 GSK3A GSK3B GSN GTF2E1 GTF2E2 GTF3A GUK1 GZMK H2AC20 H2AX H2BC3 HABP2 HAPLN1 HAUS7 HAX1 HBS1L HCK HDHD2 HECW2 HERC3 HGF HGS HIRIP3 HLA-B HLA-DPA1 HLA-DRA HMCES HMGB1 HMGN1 HMGN3 HMMR HNRNPA0 HNRNPA1 HNRNPC HNRNPCL1 HNRNPD HNRNPH2 HNRNPL HNRNPM HNRNPR HNRNPU HOMER3 HOXA10 HP HP1BP3 HPDL HSD17B13 HSF2 HSP90AA1 HSP90AB1 HSP90B1 HSPA2 HSPA4 HSPA5 HSPA8 HUWE1 HYOU1 ID2 IFI30 IFIT3 IFIT5 IFNAR1 IFNGR1 IFT57 IFT88 IGF1R IGF2 IGF2BP3 IGFBP5 IGFBP7 IK IKBKB IKBKE IKBKG IL4R IL6ST ILF2 ILF3 ILK IMPDH1 INCA1 INPP5D INPPL1 INSR IQCB1 IQCF1 IQGAP1 IQSEC1 IRAK1 IRAK2 IRAK4 IRS1 IRS2 IRS4 ITCH ITGA1 ITGA2 ITGA5 ITGA8 ITGAM ITGAV ITGAX ITGB1 ITGB3 ITGB5 ITGB6 ITGB8 ITK ITSN1 JAG1 JAK1 JAK2 JUNB KAT2B KATNB1 KCNK16 KCNK18 KCNN2 KDR KIAA0319L KIAA1549 KIF13A KIR2DL1 KIR2DL3 KIR2DL5A KISS1 KIT KLHL1 KLHL12 KLHL35 KLK6 KLRC1 KNG1 KRT40 KRTAP10-1 KRTAP10-3 KRTAP10-5 KRTAP10-7 KRTAP10-8 KRTAP26-1 KRTAP4-12 KRTAP5-9 KRTAP9-2 LACRT LAGE3 LAIR1 LAMA1 LAMA4 LAMC3 LAMTOR5 LATS2 LBP LCA5 LCAT LCE3D LCK LCN2 LDLR LEO1 LEPR LGALS3 LGALS9 LGR4 LIFR LIG4 LILRB4 LIMK1 LIMS1 LIN7A LIN7B LIN7C LLGL1 LMF1 LMNA LMO7 LNX1 LNX2 LONP1 LOX LOXL1 LOXL4 LPA LPL LPP LRP1 LRP10 LRP2 LRP6 LRP8 LRPAP1 LRRK1 LRRK2 LRRN4CL LRRTM4 LTBP2 LUC7L LUC7L2 LUC7L3 LUZP4 LY9 LY96 LYN LYPD3 LYPD6 LYRM4 LYVE1 LZTS2 MAB21L2 MADD MAGEB1 MAGOH MAP1LC3A MAP1LC3B MAP2 MAP2K6 MAP3K1 MAP3K20 MAP3K4 MAP3K5 MAP3K7 MAP6 MAPK1 MAPK13 MAPK14 MAPK3 MAPK6 MAPK8 MAPK8IP3 MAPKAPK5 MAPT MARK1 MARK3 MARK4 MASP1 MAST1 MAT2B MATN2 MBD5 MBL2 MCC MCL1 MCOLN3 MDFI MDK MDM2 MEP1A MEP1B MESD MET METTL1 METTL21A MEX3C MFAP2 MID1IP1 MMP10 MMP13 MMP14 MMP2 MMP26 MMP3 MMP7 MMP9 MMRN1 MOAP1 MOV10 MPDZ MPG MPIG6B MPL MPP3 MPZL1 MRPL19 MRPS11 MRPS6 MRPS9 MS4A2 MSN MTPN MVP MYC MYD88 MYH8 MYH9 MYLIP MYO3A MYO7A MYOC NABP2 NAT8 NCBP3 NCK1 NCK2 NCOA1 NCOA6 NDOR1 NDUFA10 NEB NECTIN2 NECTIN3 NECTIN4 NEDD4 NEDD4L NEDD8 NEDD9 NEFL NEFM NEK3 NEK6 NEK8 NELFE NF2 NFIA NFKB1 NFKBIA NGLY1 NID2 NKIRAS1 NME1 NMT1 NOL12 NOP16 NOP2 NOS2 NOS3 NOTCH1 NOX4 NPC1 NPHP1 NPM2 NPPA NR1H2 NR4A1 NRIP1 NRIP2 NRP1 NRP2 NSD1 NSFL1C NSG1 NSMCE4A NSRP1 NTRK1 NTRK2 NUAK2 NUDT21 NUDT3 NUFIP1 NUP37 NUP50 NXF1 NXT2 OCEL1 OCLN OGG1 OLFM4 OR5A1 OSM OSR1 OTUB1 OTUD5 OTUD7B OVCA2 OXCT1 OXSR1 P2RY8 P4HB PA2G4 PABPC1 PABPC4 PAF1 PAFAH1B1 PAFAH1B3 PAK1 PAK2 PAK4 PAN2 PAPPA PARD6A PARD6B PARK7 PARP1 PARP16 PARVA PASK PAXIP1 PCBP1 PCLAF PCMT1 PCNA PDCD1 PDCD10 PDCD4 PDCD6IP PDE12 PDE7B PDGFB PDGFRA PDGFRB PDLIM3 PDLIM4 PDLIM5 PDZD2 PDZK1 PECAM1 PEG10 PELI1 PEX19 PGF PGK1 PHGDH PHKG2 PICK1 PIK3CG PIK3R1 PIK3R2 PILRB PKD1 PKM PLAUR PLCG1 PLCG2 PLEC PLEK PLEKHA2 PLEKHA6 PLEKHB1 PLEKHJ1 PLG PLIN3 PLK1 PLK2 PLK4 PLOD2 PLPP3 PLTP PML PMPCA PNMA2 PNN PNRC1 PNRC2 PODXL POLB POLD1 POLR1A POLR2A POMC POMK PPBP PPIA PPIF PPIL1 PPM1G PPP1CA PPP1R15A PPP1R16B PPP2CA PPP2R2A PPP2R5A PPP2R5B PPP2R5C PPP3CC PPP4C PPP6C PRAM1 PRDM2 PRDX2 PRDX4 PRDX6 PREB PREX2 PRKAA1 PRKACA PRKACG PRKAR2A PRKAR2B PRKCA PRKCB PRKCG PRKCH PRKCZ PRL PRLR PRMT3 PRNP PRP4K PRPF19 PRPF38A PRPF4 PRPF40A PRPF8 PRRG4 PRSS2 PSEN1 PSMA3 PSMA4 PSMC4 PSMC5 PSMD13 PSMD8 PSME3IP1 PTBP1 PTBP3 PTGER3 PTH1R PTK2 PTK2B PTPA PTPN1 PTPN11 PTPN12 PTPN13 PTPN4 PTPN6 PTPRA PTPRF PTPRH PTX3 PUS7 PVR PXN PZP RAB11A RAB13 RAB1A RAB25 RAB27A RAB33B RAB34 RAB38 RAB3B RAB4A RAB6B RAD21 RAD23B RAE1 RAF1 RAN RANBP3 RANBP9 RAP2A RAPGEF1 RAPGEF2 RAPGEF6 RASD2 RASL12 RASSF1 RBBP6 RBM15 RBM23 RBM25 RBM39 RBM8A RDH5 RECK REL RELA RELN RET RGR RGS19 RGS2 RHEB RHEBL1 RHOA RHOD RHOG RHOH RHOJ RHOXF1 RHPN2 RIMS2 RIOK2 RIPK1 RIPK2 RIT1 RIT2 RLBP1 RNF11 RNF115 RNF130 RNF144B RNF146 RNF2 RNF216 RNF32 RNF4 RNF5 RNPS1 RORC ROS1 RPA1 RPA2 RPAP3 RPIA RPL13A RPL18A RPL21 RPL22 RPL22L1 RPL23A RPL39L RPL4 RPL41 RPRD1A RPRD1B RPS11 RPS27A RPS3A RPS6KA1 RPS6KB2 RRH RSRC1 RSRC2 RSRP1 RTF1 RTKN RWDD2B S100A9 SAE1 SAFB SAMD8 SAMHD1 SAMSN1 SAP18 SAPCD1 SAR1B SAT2 SCARB1 SCHIP1 SCRN1 SCUBE3 SDHB SDR42E1 SEC23A SEC23B SELE SELENOS SELL SEMA3F SERPINA1 SERPINA3 SERPINE1 SERPINE2 SERPINF1 SERPINF2 SERTAD1 SET SF1 SF3A1 SF3B1 SF3B3 SF3B6 SFN SFPQ SGCG SH2D3A SH2D3C SH3BP4 SH3KBP1 SHANK1 SHC1 SHMT2 SIAH1 SIGIRR SIGLEC11 SIGLEC12 SIGLEC7 SIRPA SIRT7 SIT1 SIX1 SKAP1 SKAP2 SKI SKIC3 SKIC8 SKIL SLAIN2 SLAMF1 SLAMF6 SLC38A6 SLC39A4 SLC4A1 SMAD1 SMAD2 SMAD3 SMAD4 SMAD6 SMAD7 SMARCA2 SMARCA5 SMARCB1 SMU1 SMURF1 SMURF2 SMYD2 SNAPIN SNIP1 SNRNP27 SNRNP35 SNRNP40 SNRNP70 SNRPA SNRPA1 SNRPB SNRPC SNRPD1 SNTA1 SNTB1 SNTB2 SNTG1 SNU13 SNURF SNX17 SNX6 SNX7 SOCS1 SOCS2 SOCS3 SOCS6 SOD1 SOD2 SOD3 SON SORBS1 SORL1 SORT1 SOS1 SOST SP1 SP4 SPARC SPC24 SPINT2 SPRTN SPRY2 SPTBN1 SPTLC1 SQSTM1 SRC SRCIN1 SREK1 SRI SRP14 SRP72 SRPK1 SRPK2 SRPRB SRRM1 SRRM2 SRSF1 SRSF10 SRSF11 SRSF12 SRSF2 SRSF3 SRSF5 SRSF6 SRSF7 SRSF8 SRSF9 SSB SSBP1 ST13 STAT1 STAT3 STAT5A STAT5B STK11IP STK24 STK25 STK35 STK39 STK4 STON1 STRAP STUB1 STX12 STX1A STX7 STX8 STXBP3 STYXL1 SUMO1 SUMO2 SUMO3 SUMO4 SUPT16H SURF2 SVIP SYK SYNCRIP TAB2 TAF7L TARDBP TBC1D22A TBK1 TBL2 TCEAL1 TCEAL9 TCOF1 TDP2 TEC TEK TENT5A TERF1 TERF2 TFAP2A TFAP2C TFPI TGFB1 TGFB1I1 TGFB2 TGFB3 TGFBI TGFBR1 TGFBR2 TGFBRAP1 TGM2 THAP7 THBS1 THBS2 THEMIS THRAP3 TIAM1 TICAM1 TIE1 TIGIT TIMM29 TIMP1 TIMP2 TIMP3 TIRAP TJP2 TLE4 TLE5 TLNRD1 TLR1 TLR3 TLR4 TLR5 TM4SF1 TMCC2 TMEM131 TMEM14A TMEM25 TMEM62 TNFRSF10A TNFRSF10B TNFRSF10C TNFRSF10D TNFRSF11B TNFRSF12A TNFRSF1A TNFSF10 TNFSF9 TNIK TNIP2 TNK2 TNNI2 TNNT1 TNS1 TNS3 TNXB TOLLIP TOP3B TP53 TP53BP2 TP63 TP73 TPD52 TPM1 TRA2A TRA2B TRADD TRAF2 TRAF3 TRAF4 TRAF6 TRAP1 TRAPPC9 TREML1 TREML2 TRIL TRIM32 TRIM41 TRIM68 TRIM69 TRIP6 TRUB1 TSC22D1 TSEN34 TSPAN17 TSPAN4 TSSK1B TSSK2 TSSK4 TTBK1 TTC1 TTC27 TTN TTPAL TTR TUBA1A TUBA4A TULP3 TYRO3 U2AF1 U2AF2 UBA1 UBA2 UBA52 UBD UBE2C UBE2E2 UBE2E3 UBE2G1 UBE2I UBE2Z UBE3A UBIAD1 UBL4A UBQLN1 UBQLN2 UBQLN4 UBR2 UBR5 UBXN1 UBXN10 UBXN11 UBXN6 UBXN7 UBXN8 UFD1 UFM1 UGP2 UHRF2 UNC13A USH2A USP11 USP13 USP15 USP36 USP39 USP4 USP45 USP53 USP7 UTRN VAC14 VAPA VAV1 VAV2 VCAM1 VCAN VCL VCP VCPIP1 VDAC1 VDR VEGFA VEGFB VEPH1 VHL VLDLR VPS11 VPS35 VRK1 VSIG4 VTN WDR1 WDR13 WDR18 WDR33 WDR4 WDR5 WIPI2 WNT1 WNT3A WNT5A XAB2 XIAP XPA XPC XPO7 XRN1 YAP1 YBX1 YBX3 YES1 YOD1 YPEL2 YPEL3 YTHDC1 YWHAB YWHAE YWHAG YWHAH YWHAZ ZAP70 ZBTB16 ZC3H11A ZFAND2B ZFYVE9 ZMAT4 ZNF177 ZNF558 ZNF622 ZNRF3 ZRANB2 ZRSR2 ZSCAN9 ZYX

Column: srep41835-s6.xls-Sheet1-Supplementary_Table_S5_Assembly_of_a_list_of_genes_associated_to_AMD
Caption: Supplementary Table S5
Genes (28): ABCA4 ACE BAIAP2L2 CFHR2 CFHR3 CFHR4 CFHR5 CST3 CX3CR1 CXCR1 DDR1 ELOVL4 EPHX1 ERCC6 F13B FBLN5 FILIP1L HMCN1 IER3 LRP6 MAP2 PLEKHA1 PON1 RAX2 SOD2 TLR3 TLR4 VLDLR

Column: srep41835-s6.xls-Sheet1-Unnamed_1
Caption: Supplementary Table S5
Genes (20): ABCA4 APOE ARMS2 C2 C3 C9 CFB CFH CFHR1 CFHR3 CFI CST3 CX3CR1 ERCC6 FBLN5 HMCN1 HTRA1 PLEKHA1 RAX2 TLR4

Column: srep41835-s6.xls-Sheet1-Unnamed_3
Caption: Supplementary Table S5
Genes (24): ABCA4 APOE ARMS2 ASPM BEST1 C2 C3 CETP CFB CFH CFHR2 CFHR4 CFHR5 CFI CX3CR1 ELOVL4 ERCC6 F13B FBLN5 HMCN1 HTRA1 LIPC MAP2 TIMP3

Column: srep41835-s6.xls-Sheet1-Unnamed_4
Caption: Supplementary Table S5
Genes (8): ARMS2 C2 C3 CFH CFI HTRA1 LIPC TIMP3

Column: srep41835-s6.xls-Sheet1-Unnamed_5
Caption: Supplementary Table S5
Genes (31): ABCA4 ADAMTS9 APOE ARMS2 C2 C3 CETP CFB CFH CFHR1 CFHR3 CFI COL10A1 COL8A1 DDR1 ERCC6 FBLN5 FILIP1L HMCN1 HTRA1 IER3 LIPC RAD51B RAX2 SLC16A8 TGFBR1 TIMP3 TLR3 TLR4 TNFRSF10A VEGFA

Column: srep41835-s6.xls-Sheet1-Unnamed_6
Caption: Supplementary Table S5
Genes (19): ADAMTS9 APOE ARMS2 BAIAP2L2 C2 C3 C9 CETP CFB CFH COL10A1 COL8A1 HTRA1 LIPC RAD51B TGFBR1 TIMP3 TNFRSF10A VEGFA

Column: srep41835-s6.xls-Sheet1-Unnamed_7
Caption: Supplementary Table S5
Genes (22): ACE APOE C2 C3 CFB CFH CFHR1 CFHR3 CST3 CXCR1 EPHX1 FBLN5 HMCN1 HTRA1 LRP6 MMP9 PLEKHA1 PON1 SOD2 TLR4 VEGFA VLDLR

Column: srep41835-s6.xls-Sheet1-Unnamed_8
Caption: Supplementary Table S5
Genes (60): ABCA1 ABCA7 ACAD10 ADAMTS9 APOE ARHGAP21 ARMS2 B3GLCT BCAR1 BCO1 C2 C3 C9 CD46 CETP CFB CFH CFHR1 CFI CIMIP1 CNN2 COL10A1 COL4A3 COL8A1 CTRB1 CTRB2 GPX4 HSPH1 HTRA1 IER3 KMT2E LIPC LPL MMP19 MMP9 MYRIP NECTIN2 NELFE NPLOC4 PILRA PILRB PRLR PTPN11 RAD51B RDH5 RORB SDR9C7 SKIC2 SLC16A8 SPEF2 SRPK2 TGFBR1 TIMP3 TMEM97 TNFRSF10A TRPM3 TSPAN10 VEGFA VTN ZBTB41

Column: srep41835-s6.xls-Sheet1-Unnamed_11
Caption: Supplementary Table S5
Genes (89): ABCA1 ABCA4 ABCA7 ACAD10 ACE ADAMTS9 APOE ARHGAP21 ARMS2 ASPM B3GLCT BAIAP2L2 BCAR1 BCO1 BEST1 C2 C3 C9 CD46 CETP CFB CFH CFHR1 CFHR2 CFHR3 CFHR4 CFHR5 CFI CIMIP1 CNN2 COL10A1 COL4A3 COL8A1 CST3 CTRB1 CTRB2 CX3CR1 CXCR1 DDR1 ELOVL4 EPHX1 ERCC6 F13B FBLN5 FILIP1L GPX4 HMCN1 HSPH1 HTRA1 IER3 KMT2E LIPC LPL LRP6 MAP2 MMP19 MMP9 MYRIP NECTIN2 NELFE NPLOC4 PILRA PILRB PLEKHA1 PON1 PRLR PTPN11 RAD51B RAX2 RDH5 RORB SDR9C7 SKIC2 SLC16A8 SOD2 SPEF2 SRPK2 TGFBR1 TIMP3 TLR3 TLR4 TMEM97 TNFRSF10A TRPM3 TSPAN10 VEGFA VLDLR VTN ZBTB41
